Paper: PMC11746084
Gene lists read by software from the paper's tables and supplementary files (Rummagene). Names were converted to human gene symbols, whatever the organism studied; row order is not kept.

Column: fimmu-15-1460104.nxml-Table_1-Molecule
Genes (5): SPI1, RNASE3, IL13, IL5, IL4
